Paper: PMC6422198
Source: Rummagene, which extracts columns of genes from supplementary tables. Genes are given as human symbols even where the study used another organism, and not in the table's order.

Column: oncotarget-10-1669-s002.docx-0-Gene
Caption: studied genes (BRAF, NRAS, MAP2K1, MET, CDKN2A, CDK4, CDK6, CCND1, CCND2, CCND3, RB1, CTNNB1) (**Supplementary Table 2**)
Genes (35): ARAF BAD BCL2 BCL2L1 BCL2L11 BMF BRAF CCNA1 CCND1 CCND2 CCND3 CDK2 CDK4 CDK6 CDKN1A CDKN1B CDKN2A CTNNB1 E2F2 EGFR ERBB2 HGF IGF1R KIT MAP2K1 MAP3K8 MCL1 MET MKI67 NRAS PDGFRB PTEN RAF1 RB1 RRM2
